Paper: PMC12433096
Gene lists read by software from the paper's tables and supplementary files (Rummagene). Names were converted to human gene symbols, whatever the organism studied; row order is not kept.

Column: tp-14-08-1770-supplementary.pdf-0-Genes
Genes (7): ACADSB IMPA1 ETNK1 ABCD3 MTMR2 NR3C2 MINPP1

Column: tp-14-08-1770-supplementary.pdf-1-Genes
Genes (6): IMPA1 ACADSB NR3C2 ETNK1 MTMR2 MINPP1
